Source: Rummagene, which extracts columns of genes from supplementary tables. Genes are given as human symbols even where the study used another organism, and not in the table's order.

Genes (8): CETP RPS24 LPGAT1 SIRT1 FOXO3 SIRT3 CEPT1 PRDX4
Column: 12864_2015_1943_MOESM1_ESM.docx-0-Gene

Genes (892): QSOX1 DHCR24 RGN TMEM132B HERPUD1 MSLN GSTCD TNFRSF1B SPTBN5 RHOQ SLC6A9 SPIRE2 LAPTM4B MBOAT2 NAALADL2 PAICS SLC22A15 PIWIL2 NEK7 PSTPIP1 GPD1 TNFRSF1A ABCA3 PCGF3 DRAXIN CDR2 NOP9 SPINK4 LIPI GPC1 ANKH H6PD SLC2A9 TP53INP1 TLL2 TMEM41B RCAN3 ZDHHC2 RASSF3 NPR2 GADD45A SREBF2 MYO1B TCN2 IGF2BP3 DNAAF2 RBM38 SOAT1 PODN PIK3R1 NXPE3 TMPRSS6 TMEM116 EDNRA CYP2D6 LDHB FDFT1 HAO1 PRELID3A GPR162 CA2 SULT4A1 TUBB2B IL1R1 NPAS2 EEPD1 PPFIBP1 HOXB5 PALMD PCSK9 LRRC49 MYO1F MAP3K8 GRPR NXPH2 EVL IL33R ALDH6A1 ARMH4 TM6SF1 FGR HELZ2 ACBD7 CD180 LRRFIP1 BCAT1 ABCG8 SLC4A1 TRANK1 EPSTI1 PLIN2 CMTR1 KIAA0930 NUAK2 MARK1 NADSYN1 ARSD SOCS2 HPS5 P4HA2 MADCAM1 TMEM186 FSCN1 DRAM1 SBK3 CLCN7 STYK1 SCUBE3 RAB26 FADS2 SMOX CETP PLCL1 GREB1L EPAS1 PARK7 CIDEC S100A11 KIF15 HSPA1A DYNC1I1 LIPG PRMT2IP TMEM86A DPP10 PTGER3 SERPINA3 TBX6 ATP10B CLSTN3 SULT1C4 RAB3B RGS19 ACSBG2 STON2 ZBTB16 GRAP CLEC17A SERPINB10 VWA1 ME1 NRP1 AGMO FABP3 TNFSF11 SMIM15 ZDHHC3 ULK2 MCUB MFGE8 MARCO TBXAS1 ELF3 PRDM4 CEP290 KYNU ADH1B PDK4 SCNN1B TBX19 LARGE2 IL18R1 TSHZ3 PIPOX TEN1 CAPSL SERPINF2 MAOB SLC26A9 RUSC2 NEU2 C1QTNF8 PDHX DUSP8 ANKRD22 FMOD CBFA2T2 SAR1B CDC20 TAPBPL GPC4 SCN4A SOD3 SPAG6 SLC25A37 STXBP5 MOCS2 SLCO1B3 THSD7A F10 VWDE PTGFR CYP7A1 ACACB FGF23 MSC VLDLR AKAP6 NRIP1 MANSC1 ETNK2 CSRP1 PRDX3 FDPS FGF19 CD274 SIK3 ENTPD7 PPARG DHCR7 PSTPIP2 EPHX1 EIF2AK2 MAP7D2 SQLE IL4I1 TOR3A ALDH7A1 MELTF MAP7D1 DMD GPT2 EMID1 GNPAT SHF SLC2A2 SSTR1 RHOF TIMP2 CHPT1 ATF3 ETV5 PIMREG DAW1 PGP TRPM6 THRSP MLKL IL1R2 GALNT1 ADAMTS5 EDA2R NDC80 EGFL7 EPB41L4B MAGI1 MOGAT1 PHLDB2 LRFN5 STARD8 LMNB1 DIO2 GALNT2 EVA1A MAPK6 RHPN2 DLG3 CDKN2B TGM3 THBD PTGER4 PRNP ACMSD RAMP2 FOXO3 HSPH1 CD93 GDAP1 DISP1 NME4 ENPP6 TSHZ2 FAM222A GPX4 ARID5B FASN PLA2G4A LOXL4 SOCS3 F13A1 ALDH1A3 HTR2A NOX1 RAB3IP CP FARP1 LONRF1 PCSK6 TTC12 MYRIP APOB IGSF21 LAMB3 NSDHL PRKN ADRA1D CHST14 RET GAMT GGACT COL12A1 ABAT YIPF5 SLC39A8 PDCD4 SPIRE1 ADM APOA1 RFX6 ABCB11 PDE4D COL6A3 CHGA DNASE2B ELOVL6 AGTRAP FABP1 KAT2A PRODH KIAA1958 CCNG2 CEP162 BTG1 PDK3 DONSON BUB1 PCDH19 ELOVL2 CYP1A1 PARP12 UGGT2 BRD2 FAR1 TLR6 CAPN5 ECPAS SLC6A14 TLCD4 ST6GALNAC1 KANK4 ELAPOR1 CYP51A1 DHX58 LRP11 SERPINB1 SOCS1 IQUB ATP11A HPD EEF2K COL6A1 FABP5 HDGFL3 ETFDH SLC39A5 TSPAN1 GBP7 TMEM63C ACSL1 LGALS4 SERPINF1 MASP2 ANO1 MT4 CACNG4 NPTXR WDPCP PPP1R1C CALD1 SUCLA2 GCAT PTP4A3 TSKU GPAM SAMD9L ANKRD31 STYXL1 PAQR7 SPATA7 POGLUT3 ATP13A2 FAM20A CLCN5 CMTM7 PCSK4 SAMD11 DLGAP5 MCTP2 IL18 NLGN3 SERPINA5 HOOK1 ACTN2 SYBU KIF11 SAMHD1 FMNL2 ANKRD13D IFT172 PKDCC SCNN1A PCSK5 PLXNA4 PIK3C2G LY6E CMPK2 CHIA NDFIP2 ABCG1 NFKB2 MSMO1 HMGCR PLK1 KLHDC7A SLC25A12 PPM1M ARFGEF3 TRIM24 CRLF2 PCDH7 HTR7 GDPD5 ECHS1 PACSIN1 RBPJL ZFYVE28 IL2RA ACSL5 SDK2 BMP6 MTHFD2L RIC3 ANGPTL4 PKIA NCAM1 CRYZL1 VWA5B2 KLF9 SIRPA ENOX1 GZMA NPR3 CYP2R1 POPDC1 MAP3K6 TSPAN4 ULK1 RFFL PEX5L SUCO BCKDHB WWP1 B3GNT9 AKR1B1 BBS4 CAST VCAM1 GSDMA SLC23A2 RHOG EAF2 SEC16B ITGB5 PRKG1 IRF1 LNPEP GALNT17 NEMP2 ABCG5 ADAD1 PLXDC1 SATB1 PAPSS2 CERS6 SARM1 SELP TESC ANGPTL3 IGFBP2 PRC1 SPP2 ZC3H12C NEURL1 MTHFR BHMT ORC2 SORD CCL19 IL2RG MAB21L3 RSAD2 ALKAL2 MTF2 ACOD1 CLTRN CLYBL RAD23B GNG10 SLC31A1 HMOX2 UBASH3A SSX2IP CR1L ECI2 C1QA AK3 TGM4 AKR1D1 LYG2 SPIDR ABCC9 SLC25A24 MLH1 PDP1 METTL27 TEF GLCCI1 FNIP2 MAPK11 GATM CA4 RND3 TAT SLC12A9 ASS1 ABCB6 SLC16A1 ZDHHC23 TMEM255A UGP2 ADAMTS17 ILDR1 SNTB2 CHAC1 MYO1A TINAG MGAT5 BCL2L1 SIDT1 PISD GKAP1 IRS2 STOML1 MFNG ITGB3 SLC6A2 LRG1 B9D1 USP18 SLC39A14 GSAP PLAAT1 AFMID KATNB1 HGD RNF213 STARD4 KAT2B GFRA3 HPSE RHOU ACSM3 IFIH1 NTRK2 MYOM1 PLEK ZP1 POFUT3 TLR3 STAC RND2 CKAP2 PDE4B RBP5 GLUD1 FOS CDK18 ARID5A ACSS2 SLC49A3 PLEKHA6 SLC26A5 SLC2A6 PECR ROR1 NFKBIE JMJD7 VNN1 ROBO1 TMEM150A BAG3 CTNND2 LPIN2 NRP2 NCEH1 TLR4 SLC2A12 NOXO1 PTPRR MYD88 FST LECT2 ACO1 GLDC LPAR1 KIF25 AHSG ADAMTS13 LFNG ABHD2 SLC41A3 GK5 SCTR PRLR CNTF CLC SALL1 KIF3C HIBADH MTMR7 G0S2 ATP6V0D2 MMRN1 INSIG1 PGRMC1 RASSF8 ZNFX1 DLEC1 HYAL3 RNF152 DOC2B HKDC1 TRPM5 SNX10 GPD2 SDCCAG8 GNG5 PAH CAT TENM2 SMYD3 DNAAF1 SMTNL2 CLDND1 CACNA1H CGAS CARMIL1 SERPINE2 PLA2G12A C1QB SERPINA4 PIK3CD AGAP1 WDR86 DIS3L2 WTIP DGKQ WFDC2 SDC4 PRDM1 CRHR2 ISM2 UPP2 E2F3 RBPJ TRIP11 CDH2 C4BPA SLC13A2 P2RX2 AACS GASK1B SECISBP2L OSBPL3 GPC5 METRNL FADS1 HSD17B7 ENDOD1 IFT27 SASH1 SCD KIFAP3 RNF144A SLC5A1 TRIM47 SLC23A3 GLRX COL16A1 ITGB6 PER3 ATP8B3 MSN STC2 SLC1A6 RETSAT SCN3B LANCL3 DIPK1B MOCOS ACE2 LGALS1 P2RY8 RIMBP2 LPIN1 EXD3 PTPN3 RAD51B CAMK1G COLEC12 NFKBIZ CYP3A4 TBC1D16 SLC11A1 BEND3 AGMAT PLOD2 LRP12 RNF186 C8B TAP2 CELF5 HAPLN3 SH3PXD2A CCDC80 ASAP2 RBFOX3 C5AR1 GALNT6 CSF3 ABHD5 GATA6 EBAG9 ZC3H12A DNAJB5 AGPAT2 NUB1 TPPP PCOLCE2 CLIP4 MKX SPI1 CCNB3 CRYZ DBI OSBPL10 GRIN2C CETN1 SPATA13 PIGR SUN2 PFKL EPHB1 SGCG CALCA ARHGAP26 C8A HAAO MPC1 BUB1B HHAT TTC36 SLC43A2 CIP2A RHOBTB3 ICOS GSTA3 CASP6 NID1 FSAF1 DCBLD1 DHFR VDR C6 TMEM214 GTF2IRD1 SLC12A8 PLAGL1 GATA5 CYTH3 LARP6 DAB1 PDHA1 DIO1 LCAT A2ML1 SPON2 TLE1 ZNF692 BAIAP2 HSDL2 ZFAND5 MICAL2 CCR5 MVD NT5C1B CHEK1 KDSR MX1 CEPT1 S100A9 CNDP2 PXYLP1 PTK2 TMEM51 TPTE CD300A TNFRSF6B SLC44A3 BPI ATP1B4 PID1 CHRD KIF23 ARHGAP40 TMEM135 COL3A1 CDK6 SLC19A3 ADAMTS9 DPYS MAK ADHFE1 ELAPOR2 WNT4 IFT54 SLBP MCF2 TCIRG1 S100Z REEP6 PSAT1 AMPH TFPI2 STK36 PDIA2 GALC KBTBD11 PIM1 ACAA1 DPYD FGGY COL4A2 ALDOC GBE1 CYBB ICA1 DAGLA RMDN1 TNFSF10 CDH1 LRRC3B USP3 IKBIP ANXA2 CCDC40 LSS RGS8 MVB12B GALNT16 MSRB3 AREG NAV2 ENTPD6 STMN1 MAML2 PPDPF SLC6A6 BLK HNMT FZD2 MTR SVEP1 SERPINH1 RGS14 DMGDH FN1 MARVELD3 TRMT13 IFITM5 SFRP1 CCN1 RIDA CBX2 PROK2 AASS TMEM37 NT5E MAST2 PPAT GPC3 ANXA1
Column: 12864_2015_1943_MOESM3_ESM.xlsx-Annotated_SDE_Genes-Unnamed_1

Paper: PMC4600267
